Paper: PMC5810227
Source: Rummagene, which extracts columns of genes from supplementary tables. Genes are given as human symbols even where the study used another organism, and not in the table's order.

Column: iups-122-234.nxml--Locus
Caption: allele. According to these criteria, we identified 46 gene variants to be further considered (**Table 1**)  Protein-altering variants in the EpiHealth cohort with ≥10 participants homozygous for minor allelesaLEPRJMJD1CG6PC2AEBP1VPS13CNAT2KCNJ11AKR1C3HSD3B7GCKRCCDC92SLC30A8HNF1APPP2R3AARAP1GRB14ANKRD55PEPDGIPRCOBLL1BEST1NOSTRINFAM13AMEOX1CD300LGRAB3GAP1ZFP106CAV2PPARGSLC35C1C15orf63LPLBUD13
Genes (33): CD300LG SLC30A8 GIPR NAT2 GCKR AKR1C3 SLC35C1 PEPD COBLL1 FAM13A PPP2R3A CAV2 G6PC2 MEOX1 PPARG VPS13C NOSTRIN BEST1 ARAP1 LPL HSD3B7 HNF1A JMJD1C KCNJ11 ZNF106 HYPK GRB14 ANKRD55 BUD13 AEBP1 RAB3GAP1 CCDC92 LEPR
